Source: Rummagene, which extracts columns of genes from supplementary tables. Genes are given as human symbols even where the study used another organism, and not in the table's order.

Genes (8): CTNNB1, WNT10B, WNT3, WNT3A, WNT5A, WNT5B, WNT7B, WNT8B
Column: ijms-26-06236.nxml-Table_4-Gene

Paper: PMC12250531
